Paper: PMC12110938
Gene lists read by software from the paper's tables and supplementary files (Rummagene). Names were converted to human gene symbols, whatever the organism studied; row order is not kept.

Column: ijerph-22-00802.nxml-Table_6-ID
Genes (19): FAU, HTR1E, PSMD1, RPS13, RPS15, RPS16, RPS17, RPS18, RPS19, RPS20, RPS21, RPS23, RPS24, RPS25, RPS26, RPS27, RPS28, RPS29, RPS5
